Paper: PMC4417982
Gene lists read by software from the paper's tables and supplementary files (Rummagene). Names were converted to human gene symbols, whatever the organism studied; row order is not kept.

Column: JIR2015-909514.pdf-1-Unnamed_10
Genes (5): C4A, C5, C6, C7, PRH2
